Source: Rummagene, which extracts columns of genes from supplementary tables. Genes are given as human symbols even where the study used another organism, and not in the table's order.

Genes (6): ATM, BAP1, CDK4, CDKN2A, MITF, POT1
Column: mmc1.docx-1-Gene
Caption: Supplementary Material

Genes (6): ACD, ATM, BAP1, CDKN2A, POT1, TERF2IP
Column: mmc1.docx-2-Supplementary_Table_2_Variants_of_unknown_clinical_significance_VUS_according_to_the_American_College_of_Medical_Genetics_and_Genomics_ACMG_classification_criteria
Caption: Supplementary Material

Paper: PMC9434136
